Paper: PMC3107184
Source: Rummagene, which extracts columns of genes from supplementary tables. Genes are given as human symbols even where the study used another organism, and not in the table's order.

Column: 1471-2164-12-186-S13.XLS-Sheet1-target-target_interactions
Caption: miRNAs. Using these criteria, 57 candidate targets for 16 miRNAs were identified (Additional file **13**)  Additional file 13Table S10: miRNA-target and target-target interactions in the network  Click here for file
Genes (9): CDR2 CYP1B1 GREM1 HAPLN1 MEIS1 NFIL3 PRKCH SALL1 SMPD3

Column: 1471-2164-12-186-S13.XLS-Sheet1-Unnamed_1
Genes (8): ACVR2B GREM1 HOXA3 MTSS1 NFIL3 NR5A2 SMOC2 TOP1

Column: 1471-2164-12-186-S13.XLS-Sheet1-Unnamed_4
Genes (57): ACVR2B ADAMTS3 ADAMTSL3 AMMECR1 ARRDC3 BEGAIN BRSK2 BTBD7 CALD1 CDR2 CHRDL1 CNOT6 COL12A1 CYP1B1 DLX5 DYRK2 E2F3 GPM6A GREM1 HAPLN1 HOXA3 HYCC2 ID4 LATS2 MEIS1 MGAT4A MNT MTSS1 MYCN MYLK4 NET1 NFIL3 NKTR NR5A2 PELI2 PLK2 PPTC7 PRKCH RAB3IP RECK REPS1 RIMBP2 RNGTT SALL1 SH3GL1 SLC38A2 SMARCAD1 SMOC2 SMPD3 SOX11 SOX8 SPTLC3 STC2 TENT5A TESK2 TOP1 TRPS1

Column: 1471-2164-12-186-S12.XLS-E10_ttest0_05_fold1_5-Gene_symbol
Caption: (E10), as was done for the miRNA transcriptome, embryos were analyzed on embryonic days **12**  Additional file 12Table S9: Differentially expressed genes between broilers and layers on embryonic day 10, 12, 14, and 18, respectively  Click here for file
Genes (114): ABRA ACAP2 ADAMTSL3 ADHFE1 ALX1 APOA1 ASNS BARD1 BCL2L15 BNIP1 BUD13 C17orf67 CAMKK2 CCK CD200 CDC14A CDCA7 CES1 CFH CLBA1 CPLX3 CSNK1E CSRP3 DCPH1 DMXL1 EFCAB6 EMB EYA2 FAIM FANCC FBXO5 FECH FGF12 FLNB FMN1 FOXN3 GDF5 GNG11 GNG4 GTF2H5 HAUS3 HBE1 HMGA2 HNMT HS6ST2 HUS1 IBSP INTS13 IRF7 KIF18A KRIT1 KRTCAP3 LCP2 LGALS1 LMBR1 LMNB1 LTO1 LZTFL1 MAN1B1 MGP MLANA MMP13 MPPE1 MSX2 MT3 MYH15 MYH4 MYH8 NAA35 NCBP2 NDUFB3 NECAB1 NETO1 NPY NUP205 PECAM1 PHYH PLA2G5 PLA2G7 PLEKHF1 POMT1 POP5 PRSS12 PTER RIMBP2 RWDD2B SERTAD2 SLC25A30 SLC66A3 SNCAIP SPP1 SRP9 TBC1D5 TBL3 TCF15 TCF25 TDRD7 TECR THBD TMOD1 TOP1 TP53I3 TRA TRMT6 TYR TYRP1 UPK1B UPK3A UPK3B USP13 YDJC ZNF711 ZXDC ZYX

Column: 1471-2164-12-186-S12.XLS-E12_ttest0_05_1_5fold-Gene_symbol
Genes (205): ADAM22 AGO1 AHSG AIFM2 ALDOB ALG1 ALKBH8 AMN1 ANKRD1 ANKRD22 APIP AQP3 ARHGAP15 ARL2BP ATAD5 B3GALT2 BAMBI BARD1 BARX2 BEND4 BMP5 BPIFB6 CA2 CAMKMT CCNE2 CD200 CD3D CDC14A CDCA7 CDH1 CEP104 CEP44 CEP95 CHPT1 CHRM2 CHST8 CIMIP1 CKMT2 CNOT6 COMMD6 COMTD1 CPLX3 CPM CPNE4 CPSF4 CRAT CRHBP CRMP1 CSNK1E CSRP3 CYP1B1 DFFA DHRS11 DHX33 DPF3 DRAXIN DSC2 DSG4 DSP EFCAB6 ELOVL7 ENTPD2 EPCAM EPHA1 EPHA7 ESRP2 FA2H FAM199X FAM219A FAS FBXO3 FECH FOXN3 FRRS1 FSCN1 FSD1L GJB6 GPM6A GPNMB GPR157 GPR160 GPR176 GPR75 GPR87 GRHL1 GRHL3 GRHPR GRIN2A GTF2H1 HFM1 HSF2BP HSP90AA1 HSPA5 HUS1 IGFBP3 IRF6 IRS1 ITGA4 JMJD4 KCNT2 KCTD1 KRIT1 KRT14 KRT15 LAD1 LDHA LIPG LMBR1 LRRC32 LRRN1 MAN1B1 MATN1 MBL2 MGST2 MIMS2 MLH1 MMP13 MSRB3 MSX2 MT3 MTFMT MTMR2 MYH8 MYLK4 NCBP2 NDUFS3 NECAB1 NFIL3 NFKBIZ NFYA NRIP3 NSG1 NTPCR OC90 OIT3 OLFM3 OMA1 PELI2 PERP PGPEP1 PHKA2 PHTF2 PINX1 PNPLA4 POU2F3 PPL PPP1R17 PRAG1 PRIM2 PROS1 PSCA PTGR2 PTPN11 PTTG1IP RAB22A RAB36 RASD2 RBM6 REPS1 RHOG RNF141 RNGTT RSRC1 RUNDC3B RWDD2B SACK1B SAMM50 SCCPDH SCG3 SERPINB5 SERTAD2 SGPP1 SLC25A30 SLC66A3 SMPD3 SMYD3 SNCG SPTLC3 ST3GAL6 TCF25 TECR TESK2 TGFBR2 TMEM123 TNFRSF9 TOP1 TPD52L1 TPRKB TPTE2 TSPAN1 TTC8 UPK3A VCAM1 VPS26B VPS29 VSNL1 WNT6 XG YTHDF1 ZC4H2 ZNF277 ZNF385D ZNF711 ZUP1 ZXDC

Column: 1471-2164-12-186-S12.XLS-E14_ttest0_05_fold1_5-Gene_symbol
Genes (445): ABCC3 ABI3BP ABLIM3 ACAD11 ACBD7 ACSBG1 ADAMTS3 ADAMTSL3 ADARB1 ADCY8 AKR1B10 ALB ALDH18A1 ALDOB ALG1 ALOX5AP AMOTL2 ANAPC4 ANGPTL5 ANKRD1 ANXA1 ANXA8 APCDD1L AQP3 ARFGAP3 ARFIP2 ARHGAP15 ARHGDIB ARSK ASPN ATP5MF B3GALT2 BAMBI BARD1 BATF3 BCAS1 BMAL2 BMP2 BMP3 BMP5 BMP7 BNIP1 BRSK2 C17orf67 C1QTNF8 CA2 CA3 CACNG4 CADM2 CALD1 CALN1 CAPN2 CBFA2T3 CBLN1 CCDC32 CCN4 CCNI CCNJ CCSAP CD34 CD36 CD9 CD93 CDCA7 CDH1 CDR2 CEBPB CERK CERS3 CFL2 CHCHD7 CHODL CHPT1 CHRNA7 CHRND CIMIP1 CKAP4 CLRN1 CLXN CNMD COL11A1 COL12A1 COL17A1 COL19A1 COL22A1 COL24A1 COL8A1 COL9A1 COL9A3 COMP CPA6 CPQ CPSF4 CRABP1 CRHBP CRISPLD2 CRYAB CRYZL1 CSGALNACT1 CSNK1E CSRP3 CSTPP1 CWH43 CXADR CXCL14 CYTL1 DARS2 DBX1 DERA DIO2 DLX5 DMP1 DNAAF6 DNAJB5 DNAJC15 DPP10 DPYSL4 DSC2 DSG4 DSP E2F3 ECM2 EDC3 EDNRB EGLN3 ELOVL7 EMB EMCN EMP1 ENPP2 ENTPD2 EPB41L1 EPCAM EPHA1 EPS8L2 EPYC ERMP1 ESRP2 EZR FABP7 FAM219A FBP2 FECH FGD4 FGF12 FGFBP1 FGFBP2 FGFR2 FGFR3 FIBIN FNDC1 FOXN3 FUNDC2 GDF10 GDF5 GFER GGCT GHRL GJA1 GLDN GNPTAB GPD1 GPM6A GPNMB GPR160 GPR176 GPX3 GRB2 GREM1 GRHL1 GRHL3 GRHPR GSC GXYLT1 HAPLN1 HDHD3 HMGA2 HMGB2 HOXA3 HSP90AA1 HSPB1 HSPB8 HTRA3 HUS1 HYCC2 IBSP ICOSLG ID4 IFIT5 IFITM5 IGFN1 IKZF5 IL15 IL16 IL17REL IMPA1 INTS15 IRF6 ITGB1BP2 ITGB2 ITGBL1 KCNF1 KCNN2 KCTD12 KERA KHDRBS2 KLF5 KLHL30 KRIT1 KRT14 KRT15 L3HYPDH LAD1 LAMA3 LARP4B LASP1 LDHA LECT2 LGALS1 LGALS3 LGALS4 LIPC LITAF LMBR1 LMOD2 LRRC17 LRRC4C LSAMP LTO1 LYG2 LYPLA2 LYZ LZTFL1 MAD1L1 MAP2K2 MASP1 MATN1 MATN3 MATN4 MBL2 MBP MDFI MEIS1 MKX MMP13 MMP2 MMP27 MMP3 MOXD1 MPZL3 MSX2 MT3 MTFMT MTUS1 MYADML2 MYBPH MYF5 MYH15 MYH8 MYL9 MYLK4 MYOZ1 NDNF NECAB1 NEK3 NELL2 NEU2 NFIL3 NFKBIZ NKAIN4 NOP16 NRARP NRBP1 NRG1 NRIP3 NRSN1 NRXN1 NSG1 NSMCE1 OGN OIT3 OSR2 PANX3 PAPSS2 PARP14 PAX7 PCBD1 PCOLCE2 PCYT1A PDE6H PDXDC1 PDZRN4 PERP PEX14 PHEX PHGDH PHKA2 PITX1 PITX3 PLA2G10 PLBD1 PLEKHF1 PLOD2 PLPPR5 PLXDC2 PMP2 PPP1R17 PPP1R1C PPTC7 PRKCH PRMT9 PROS1 PRPS2 PSCA PTER PTGS1 PTN PTPRC PTPRZ1 PUSL1 PXYLP1 RAB22A RAB3IP RAB40B RAD23B RASL10B RBM38 RBP7 RECK RFLNB RFXANK RGS20 RHOG RIPK4 RMDN1 RNF19B RUNDC3B RUNX2 S100A11 SACK1B SALL1 SCCPDH SCIN SDC1 SDC3 SEC14L2 SELENBP1 SERPINB10 SERPINB2 SERPINB5 SERPINI1 SERTAD2 SF3A2 SF3B5 SFXN3 SGCB SGF29 SGK3 SH3BP4 SH3GL1 SLC13A5 SLC16A14 SLC16A2 SLC38A2 SLC66A3 SLC6A15 SLC6A2 SMAD6 SMARCAD1 SMOC2 SMPD3 SNCG SOSTDC1 SOX11 SPP1 SPP2 SPTLC3 SRGN SRR SRSF5 STC2 STYX SUB1 SUCLG2 SULF2 SYT8 SYTL2 TBC1D2B TBX4 TCF25 TCF7L2 TDRD9 TESC TFAP2C TFPI2 TGFBI TGM3 THBS4 THRSP TIMP4 TINAG TLL2 TMED5 TMEFF2 TMEM116 TMEM123 TMEM17 TMEM177 TMEM215 TMEM9 TNMD TNNI1 TOP1 TRA TRIM41 TRIP11 TRPS1 TSKU TSPAN7 TSPO2 TTC38 TUBB1 UACA UBALD1 UGT8 UNC5B UPK3A UPK3B USP13 USP18 USP2 UTS2R VCAM1 VCAN VGLL2 VGLL3 VIPR2 VWA1 WIF1 WWP2 XG YME1L1 ZBTB8B ZNF385D ZXDC

Column: 1471-2164-12-186-S12.XLS-E18_ttest0_05_fold1_5-Gene_symbol
Genes (366): AADACL2 ACAP2 ACOD1 ACOT11 ACOX3 ACP6 ACSBG1 ACVR2A ACVR2B ACYP2 ADAMTS1 ADAMTSL3 ADCYAP1R1 ADHFE1 ADM AIFM2 ALB ALDOB ALG11 AMMECR1 ANGPTL1 ANGPTL4 ANKRD1 ANKRD22 ANKRD9 ANXA8 ARHGAP40 ARID5B ARL4A ARRDC2 ARRDC3 ATP6AP1 ATP6V1C2 B3GALT2 BARD1 BATF3 BEGAIN BTBD7 C11orf52 C1QA C1QTNF7 C21orf91 C7orf25 CA10 CA3 CAMKK2 CBFB CBLN1 CCDC32 CCDC80 CCN1 CCN2 CCNJ CD3D CDC14A CDCA7 CDH1 CDO1 CEBPB CEP85 CHPT1 CHRDL1 CHRM4 CMKLR2 CMYA5 COL17A1 COL9A3 COMTD1 CPQ CRAT CRY2 CSNK1E CSTA CXCR4 CYP4V2 DEF6 DENND2A DGKD DIRAS2 DNAAF6 DPP4 DSP DUSP29 DYNC2LI1 DYNLRB2 DYRK2 ECD EDC3 EEPD1 ELOVL4 EMB ENTPD6 EPB41L4B EPCAM ERO1A ESCO1 ESRP2 ESYT2 ETNPPL FABP1 FABP4 FAIM FAM117A FAM217B FAM43A FAM81A FGF18 FGFBP1 FGFR2 FGL2 FHL2 FKBP5 FOLH1 FOXN3 FOXO3 G0S2 GAL GDPD5 GHRL GLRX2 GLUL GMNN GNPAT GOLM1 GORASP1 GPR155 GPR183 GPRC5B GRHPR GRP GTF2H5 GUF1 HAPLN1 HBE1 HBZ HDC HENMT1 HES1 HOXA6 HPD HS3ST5 HS6ST2 HSD17B2 HSD17B7 HSP90AA1 HSPA8 HUS1 HYKK ICA1 IL15 IL16 IL1R1 IL22RA1 IL36R ILDR2 IMPG2 IP6K3 IQCE IQUB IRF6 KCND2 KCNE4 KCNMB4 KCTD20 KLF15 KLHDC3 KLHL23 KRT14 KRT15 KRT19 KRT20 LARP4B LATS2 LDHA LHFPL5 LIPG LITAF LMBR1 LMOD2 LRRC38 LRRC66 LRRN1 LYG2 MACIR MAP3K8 MATN1 MBD5 MBL2 MBTPS2 MCF2 MCL1 MDFI MDK MFSD2B MICAL3 MIS18A MMP13 MNT MSRB3 MT3 MYCN MYH15 MYH7B MYH8 MYL10 MYL2 MYL3 N4BP2L1 NCBP2 NDE1 NDUFS3 NECAB1 NECTIN3 NEK3 NET1 NFKBIA NIF3L1 NKTR NMNAT3 NMT1 NR0B1 NR5A2 NRXN1 NSG1 OIT3 OSBP2 OXCT1 PDE5A PDGFC PDK4 PERP PGPEP1 PHLDA2 PHYHIPL PI15 PITX1 PLA2G15 PLAC8 PLBD1 PLCXD1 PLEKHA1 PLK2 PM20D2 PNPLA4 POF1B POLG2 POP5 POPDC3 PPARD PPARGC1A PRMT7 PROKR2 PROX1 PRR9 PSCA PTCHD1 PTER PTPN21 PTPRD PTTG1IP PYCR3 RAB11B RAB19 RAMP3 RAP2B RBM6 RBP7 RCAN1 RMDN1 RNASEH2B RNF144A RNF19B RNF215 ROPN1L RRAD RTN4R RUBCNL RWDD1 S100A11 S1PR1 SCAMP2 SDHAF4 SEMA7A SERINC5 SERPINB5 SERPINI1 SERTAD2 SESN1 SHQ1 SLC25A29 SLC25A30 SLC25A33 SLC25A42 SLC66A3 SLC7A6OS SLC9A2 SMYD2 SNCG SOCS2 SORD SOX17 SOX8 SPAG4 SRR ST6GAL1 ST7 STC2 STYX SULT1C3 SUN1 SYNGR3 SYNPO2 SYT8 TAC1 TBC1D2B TC2N TCERG1L TCF15 TCF21 TCIM TDRD1 TECRL TEF THRSP TIPARP TIPE3 TMEM106B TMEM108 TMEM123 TMEM200A TMEM215 TMPRSS7 TNFSF10 TNIP2 TNMD TNNI3K TNNT2 TOM1 TRIM63 TTPA TUBA4A TUBA8 TULP1 UCP3 UNKL UPK3A UPK3B UQCRB USP13 UTS2R VCAM1 VIPR2 VSNL1 VWA3A WBP1L WHAMM WIF1 WSCD1 XBP1 YPEL2 ZBTB16 ZCCHC4 ZFAND5 ZNF488 ZNF711 ZYX

Column: 1471-2164-12-186-S11.XLS-16_dif-expressed_miRNA-Human_ortholog_of_target_gene
Caption: miRNAs, identifying more than 1000 annotated mRNA transcripts that were potential targets (Additional file **11**)  Additional file 11Table S8: The predicted targets for 16 differentially expressed miRNAs and eight muscle-related miRNAs by TargetScan  Click here for file
Genes (1167): ABAT ABCA1 ABHD17B ABHD17C ABI2 ACBD3 ACSL1 ACTG1 ACVR2A ACVR2B ADAM10 ADAMTS17 ADAMTS18 ADAMTS19 ADAMTS3 ADAMTS5 ADAMTS6 ADAMTSL3 ADCY2 ADCY9 ADD3 ADGRA1 ADGRA2 ADGRL2 ADIPOR2 ADRB1 AEBP2 AFAP1 AFF2 AFF4 AGAP1 AGAP4 AGAP6 AGFG1 AGO4 AGPAT3 AHR AJAP1 AKAP11 AMFR AMMECR1 ANK3 ANKH ANKIB1 ANKRD11 ANKRD17 ANKRD28 ANKRD50 ANKRD52 ANLN ANO1 ANO8 ANOS1 ANTXR2 AP1S2 AP3S1 APBB2 APC APLP2 ARB2A ARCN1 ARGLU1 ARHGAP1 ARHGAP5 ARHGEF3 ARID1A ARID1B ARID2 ARID4B ARIH2 ARK2C ARL3 ARPP19 ARRDC3 ASAP1 ASF1A ASH1L ASPH ATAD2B ATG14 ATL2 ATP13A3 ATP1B1 ATP2B2 ATP2C1 ATP5MC3 ATP6V1B2 ATP8A1 ATXN1 ATXN2 AUTS2 AXIN2 B4GALT1 B4GALT5 BACH2 BAGE3 BAHD1 BASP1 BAZ2B BCL11A BCL11B BCL2 BCL2L11 BCL6 BCL7A BCL9 BCLAF3 BDNF BEGAIN BEND4 BHLHE41 BICD2 BMAL1 BMI1 BMPR1A BMPR1B BMPR2 BNC2 BNIP3L BPTF BRD3 BRD8 BRSK2 BTBD3 BTBD7 BTF3 BTF3L4 BTRC BZW1 C1QL3 C1orf21 C1orf52 C6orf62 CAB39 CACHD1 CACNB2 CACUL1 CACYBP CALM1 CAMK2D CAMK2G CAPRIN1 CASZ1 CAV1 CBFA2T2 CBL CBX2 CBX4 CBX8 CCDC178 CCDC6 CCDC85A CCND2 CCNJ CCNJL CCNT2 CD164 CDC37L1 CDH10 CDH11 CDK13 CDK17 CDK19 CDK5R1 CDK8 CDKN1B CDON CDR2 CDV3 CDYL CECR2 CELF2 CEP350 CEP85L CERS6 CFL2 CHD1 CHD2 CHD6 CHD9 CHN1 CHN2 CHRDL1 CITED2 CLASP1 CLASP2 CLCN5 CLINT1 CMIP CMPK1 CNEP1R1 CNN3 CNOT4 CNOT6 CNOT6L CNTN4 CNTN5 CNTNAP5 COBLL1 COL12A1 COL4A5 COLQ COPS2 COPS7B COPS8 CORO1C CPEB1 CPEB2 CPEB3 CPEB4 CRACD CREB5 CREBRF CRIM1 CRK CRKL CSDE1 CSMD1 CTBP2 CTCF CTDSPL CTDSPL2 CTNND2 CUL1 CUL2 CUL3 CUL4B CXCL12 CYRIB DACH1 DAZAP1 DCBLD2 DCLK1 DCP1A DCP2 DCUN1D2 DCUN1D3 DCUN1D4 DDAH1 DDX3X DDX3Y DDX5 DDX6 DENND5A DEPDC1B DESI2 DICER1 DIPK2A DIXDC1 DLC1 DLG2 DLG3 DLG5 DLGAP2 DLL4 DLX5 DMD DNAAF9 DNMT3A DOCK11 DPY19L1 DPY19L3 DR1 DTNA DUSP1 DUSP5 DYRK1A DYRK2 DZIP1 E2F7 EBF1 EBF2 EBF3 ECEL1 EDEM3 EFNB2 EHMT1 EIF2B2 EIF2S1 EIF3B EIF4E EIF4G2 EIF5B ELAVL2 ELAVL4 ELF2 ELFN2 ELL ELL2 ELMOD1 ELOC ELOVL4 EMC2 EMP1 EMSY EN2 ENAH EP300 EPC2 EPHA4 EPS8 ERBB4 ERC2 ERG ERRFI1 ESRRG ETNK1 ETS1 ETV1 ETV5 EVI5 EXOC5 EYA1 EZH2 FAM133B FAM219A FAM222A FAM76B FARP1 FAT3 FBN1 FBN2 FBXO11 FBXO30 FBXO33 FBXO34 FBXO38 FBXW11 FBXW7 FERMT2 FGF7 FGFR1 FIGN FIGNL2 FLRT2 FLRT3 FMN2 FMR1 FN1 FNBP1 FNBP1L FNDC3B FOS FOSL2 FOXF1 FOXG1 FOXK2 FOXN2 FOXN3 FOXN4 FOXO1 FOXP1 FRMD4B FRS2 FRYL FUBP1 FUBP3 FXR1 FYN FZD4 GAB1 GABBR2 GABRA1 GABRA4 GABRB2 GALNT1 GALNT2 GALNT7 GAREM1 GARRE1 GATA2 GATA6 GCLC GFRA1 GHR GIT2 GJA1 GJC1 GLCCI1 GLI3 GLRA2 GLRB GLRX5 GLUD1 GNAI3 GNB4 GOLGA1 GOLGA2 GOLGA4 GOLT1B GPM6A GPR180 GPR85 GRAMD4 GRB10 GREM2 GRIK2 GRIK3 GTF2H1 GUCY1A1 GXYLT1 H3-3B HADHB HAPLN1 HAPSTR1 HAS2 HBP1 HCN1 HDAC4 HECTD1 HEG1 HELZ HIF1AN HIPK2 HLF HMBOX1 HMGA2 HMGN2 HMGN4 HNF1B HNRNPA2B1 HNRNPA3 HNRNPAB HNRNPD HNRNPR HNRNPU HOMER1 HOXA10 HOXA3 HOXA5 HOXB3 HOXC8 HOXD10 HS3ST1 HSPA9 HTRA3 HYCC2 ID4 IGDCC3 IGF1R IGF2R IKZF2 IL1RAPL1 ING1 INHBB INSIG1 INSYN2A INTS6L IPO8 ISL1 ITSN2 JADE2 JADE3 JAG2 JARID2 JAZF1 JCAD JUN KANK1 KAT6A KAT6B KAT7 KBTBD2 KBTBD8 KCNA5 KCND2 KCNH7 KCNJ15 KCNJ2 KCNJ6 KCTD15 KCTD8 KDELR2 KDM3B KDM6A KDM7A KHDRBS1 KIAA1217 KIF1B KIF21A KIF5C KLF11 KLF12 KLF13 KLF3 KLF4 KLF9 KLHL14 KMO KMT2C KMT2E KPNA1 KPNA3 KPNA4 KPNB1 KRAS LAMC1 LARP4B LATS2 LCOR LDLRAD4 LGALSL LGR4 LHFPL6 LIFR LIN28B LIN54 LMO3 LMO7 LRATD1 LRATD2 LRCH2 LRIG1 LRP12 LRP1B LRP2 LRP4 LRRC1 LRRN1 LRRTM3 LUC7L3 LURAP1L LYSMD3 MACO1 MAFB MAFK MAGI1 MAGI2 MAML3 MAMLD1 MAP2 MAP2K1 MAP3K1 MAP3K13 MAP3K4 MAP3K5 MAP4K3 MAP4K4 MAP4K5 MAP7 MAPK1 MAPK6 MAPRE1 MARF1 MARK1 MATR3 MBNL1 MBNL3 MBOAT2 MCC MDGA2 MED13 MED14 MED26 MEF2A MEIS2 MEOX2 MET MEX3A MEX3B MEX3D MFN2 MGA MGAT3 MGAT4A MIB1 MINAR1 MITF MKLN1 MMD MMGT1 MMP16 MOB4 MON2 MPRIP MRTFB MSN MTCL1 MTF1 MTF2 MTMR3 MXD1 MYB MYBL1 MYCN MYLK MYLK4 MYO1E MYO5A MYRIP MYT1 MYT1L N4BP1 NAA15 NAA25 NAA30 NALF1 NAV2 NBEA NCAM1 NCK2 NCOA2 NCOA3 NCOA7 NCOR2 NDFIP1 NDRG3 NEBL NEDD4 NEDD4L NEFM NEK9 NEO1 NETO2 NEUROD1 NF1 NFAT5 NFE2L2 NFIB NFIL3 NGF NID2 NKD1 NLGN1 NLGN4X NLK NOG NOTCH1 NOVA1 NPC1 NR2C2 NR2F2 NR3C2 NR5A2 NRBF2 NRCAM NRIP1 NTF3 NTRK3 NUAK1 NUCLEOLIN NUDT4 NUFIP2 NUMB NUP153 NUP50 NYAP2 OBI1 ONECUT2 OSR1 OSTM1 OXR1 PACRG PAFAH1B1 PAIP2 PAK5 PALM2AKAP2 PAM PAN3 PANK3 PAPPA PARD6B PAX2 PBRM1 PBX3 PCDH10 PCDH18 PCDH19 PCDH8 PCGF3 PCGF5 PCMTD1 PCNX1 PDAP1 PDE11A PDE4D PDE8A PDGFRA PDIK1L PDPK1 PDS5B PEAK1 PEDS1-UBE2V1 PELI2 PHACTR2 PHACTR3 PHACTR4 PHF12 PHF19 PHF20L1 PHF21A PHF21B PHF3 PHIP PHLDA1 PHYHIPL PICALM PIGA PIK3CA PIM3 PIP4K2A PIP4K2B PIP4P2 PIP5K1C PKIA PKN2 PLCL1 PLEKHA1 PLK4 PLPP3 PLPPR5 PLXNA2 PLXNA4 PMEPA1 PNISR PPARGC1A PPARGC1B PPFIA1 PPM1B PPM1F PPP1R12A PPP1R13B PPP1R21 PPP1R9A PPP2CA PPP2R2A PPP2R5C PPP2R5E PPP3CA PPP4R1 PPP4R2 PPP6C PPP6R3 PPTC7 PRDM1 PRDM16 PRELID3B PRKACB PRKAR1A PRKCA PRKCE PRKG1 PROSER1 PRP4K PRRC2C PSD3 PTBP1 PTCH1 PTEN PTGR3 PTP4A1 PTPN1 PTPN11 PTPN12 PTPN21 PTPN3 PTPN9 PTPRD PTPRM PTPRO PTPRR PTPRZ1 PUM2 PURA PURB QKI RAB11A RAB11FIP2 RAB18 RAB1A RAB21 RAB3IP RAB5A RAB6A RAB7A RAB8B RABEP1 RAC1 RAF1 RAN RANBP10 RANBP9 RAP1A RAP1B RAP2A RAP2C RAPGEF1 RAPGEF2 RAPGEF6 RASA1 RASAL2 RASGEF1B RASSF5 RB1CC1 RBBP6 RBFOX1 RBFOX2 RBM24 RBM25 RBM38 RBM47 RBMS3 RCN2 RCOR3 RDH10 RECK REEP1 REEP5 RELCH RELN REV1 REV3L RFX7 RGL1 RGMA RGS9BP RHOA RHOBTB1 RHOT1 RICTOR RILPL1 RIMBP2 RIMKLB RIMS2 RMND5A RND3 RNF10 RNF111 RNF126 RNF139 RNF144A RNF38 ROBO2 ROCK2 ROR2 RPGRIP1L RPS6KA3 RPS6KB1 RRAD RRAGA RREB1 RSBN1 RSPO2 RTF1 RUNX1 RUNX1T1 RUNX2 RXRA S100A7A SALL1 SASH1 SATB1 SATB2 SCN1A SCN2A SDC2 SEC24A SEL1L SELENOT SEMA3A SEMA5A SEMA6A SEMA6D SENP6 SEPHS1 SERBP1 SERINC1 SESN1 SESTD1 SETD3 SFI1 SFPQ SGCE SGIP1 SGMS1 SH2B3 SH3GL2 SH3PXD2A SH3RF1 SHANK2 SHCBP1 SHMT1 SHOC2 SHOX SIK2 SINHCAF SIPA1L2 SIRAL1 SIX4 SKIL SKP1 SLC10A7 SLC12A2 SLC12A5 SLC1A2 SLC20A2 SLC23A2 SLC24A3 SLC30A4 SLC30A7 SLC38A2 SLC38A4 SLC4A4 SLC4A7 SLC6A1 SLC6A6 SLITRK1 SLTM SMAD2 SMAD7 SMAP1 SMARCA1 SMARCA5 SMARCAD1 SMARCD1 SMCR8 SMG1 SMOC1 SMURF1 SMURF2 SNAI2 SNAP25 SNAP91 SNN SNRK SNX16 SOBP SOCS5 SOCS6 SORCS3 SOS1 SOX1 SOX11 SOX2 SOX9 SP4 SPAST SPATA2 SPOCK3 SPOPL SPRED1 SPRY1 SPTBN1 SPTSSA SREK1 SRF SRPK2 SRSF1 SRSF10 SS18L1 SSBP3 SSR1 SSX2IP STAG2 STAU2 STC1 STK38L STMN1 STON1 STRADB STRBP STX12 STX1A SUCO SULT4A1 SUPT3H SURF4 SUZ12 SYDE2 SYNC SYNJ1 SYT1 SYT14 SYT16 SYT4 TAB3 TACC2 TAF12 TAF4 TAFA5 TANC1 TARDBP TBC1D12 TBC1D22B TBC1D4 TBL1X TBL1XR1 TBP TBPL1 TCAIM TDG TEAD1 TEAD3 TENM1 TENM2 TENM4 TENT4B TENT5A TES TESK2 TET2 TEX2 TFAP2A TFB1M TFDP1 TFDP3 TGFBR1 TGFBR3 TGIF1 TGIF2 THBS1 THBS2 THRB TIAM1 TJP1 TLK1 TLK2 TLL2 TLN2 TM9SF3 TMCC1 TMEFF2 TMEM129 TMEM131 TMEM132D TMEM135 TMEM242 TMEM248 TMEM250 TMEM33 TMEM9B TMSB4X TMSB4Y TMTC2 TNKS2 TNPO1 TNRC6A TNRC6B TNS1 TOB1 TOX TOX3 TP53BP2 TP53INP1 TP63 TRAPPC8 TRIM33 TRIO TRMT5 TRPS1 TSC22D1 TSC22D2 TSHZ3 TSPAN12 TSPAN5 TTN TTPAL TULP4 TUSC2 U2SURP UBE2A UBE2D1 UBE2D3 UBE2F UBE2I UBE2K UBE2V1 UBE2W UBL3 UBN1 UBP1 UBR1 UBR3 UGCG ULK2 UPF2 USP15 USP25 USP38 USP47 USP48 USP53 USP6NL USP7 USP9Y UTY VAMP4 VAPA VAPB VASH2 VCF1 VCPIP1 VEGFA VEZF1 VIRMA VPS37A VTI1A WAPL WASF1 WASF3 WASL WBP11 WDFY3 WDR1 WDR37 WDR47 WEE1 WNK1 WSB1 WWC3 WWP1 XKR6 XPO4 XRN1 XYLT1 YAF2 YES1 YLPM1 YPEL2 YTHDC1 YWHAB YWHAE YWHAG YWHAH YWHAQ ZBED4 ZBTB18 ZBTB33 ZBTB34 ZBTB38 ZBTB44 ZBTB5 ZC3H12B ZC3H12C ZC3H6 ZCCHC2 ZCCHC24 ZDHHC14 ZDHHC17 ZEB1 ZEB2 ZFAND3 ZFHX3 ZFHX4 ZFPM2 ZIC1 ZMIZ1 ZMYM2 ZMYM4 ZMYND11 ZNF148 ZNF207 ZNF217 ZNF292 ZNF385B ZNF423 ZNF507 ZNF532 ZNF536 ZNF608 ZNF618 ZNF652 ZNF654 ZNF706 ZNF711 ZNRF3 ZSWIM5

Column: 1471-2164-12-186-S11.XLS-8_muscle_miRNA-Human_ortholog_of_target_gene
Genes (988): ABAT ABCA1 ABHD17B ABHD17C ABI1 ABL2 ACLY ACSL6 ACTA2 ACVR2A ACVR2B ADAMTS3 ADAMTS6 ADAMTSL1 ADAMTSL3 ADGRA2 ADGRA3 ADGRB3 ADGRL2 ADPGK AFF3 AFF4 AGAP1 AGFG1 AGGF1 AGO2 AGO3 AIDA AJAP1 AKAP11 AKAP13 ALKAL2 AMD1 AMMECR1L AMOTL2 ANK2 ANKIB1 ANKRD13C ANO1 ANO8 ANP32E ANTXR2 AP3D1 APAF1 APBA2 APC API5 APPBP2 ARCN1 ARF4 ARF6 ARFGEF1 ARGLU1 ARHGAP21 ARHGEF3 ARID1A ARID1B ARID2 ARK2C ARK2N ARL4C ARMC1 ASB7 ASH1L ASPH ATAD2B ATF3 ATG14 ATOSA ATP11B ATP2B1 ATP6AP2 ATP6V1A ATP6V1B2 ATP8A1 ATRX ATXN1 ATXN10 ATXN7 AXIN2 AZIN1 B3GALT2 BACH2 BAZ2B BCL11A BCL11B BCL2L11 BCL7A BCORL1 BDNF BEND4 BHLHE41 BICDL1 BICRAL BLTP1 BMF BMI1 BMP3 BMPR1A BMPR1B BMPR2 BRWD1 BSDC1 BTAF1 BTG1 BTG2 C1orf52 C5orf15 C6orf62 CABLES1 CABP1 CACNA1C CACNB2 CALD1 CALM1 CALM2 CALN1 CAMK2A CAMK2D CAMK4 CAMSAP1 CAP1 CAPN15 CAPRIN2 CAVIN2 CBFB CBL CBLB CBX1 CCDC141 CCDC92 CCND1 CCND2 CCNK CCNYL1 CCZ1B CD164 CD2AP CDC14B CDC42 CDC42BPB CDH11 CDH4 CDK14 CDK8 CDKN1B CDYL CELF2 CHD6 CHD7 CHD9 CHKA CITED2 CLCN3 CLGN CLOCK CLTC CLVS2 CMIP CNN3 CNOT1 CNOT2 CNOT6 CNR1 COL19A1 COL21A1 COL24A1 COLQ CORO1C CPEB1 CPEB2 CPEB3 CPEB4 CPED1 CREB1 CREB5 CREBRF CREBZF CREM CRIM1 CRKL CSMD3 CSRP2 CTBP2 CTDSPL CTNNBIP1 CTTNBP2NL CUX2 CXCL5 CYP1B1 DCAF12 DCAF6 DCAF7 DCLK1 DCP1A DCUN1D4 DCX DDAH1 DDX17 DDX3X DDX3Y DDX5 DDX6 DHX15 DICER1 DIPK1A DKK2 DLG1 DLG2 DLGAP2 DLGAP3 DLL4 DMRT3 DMXL1 DNAJA2 DNAJC13 DNAL1 DOT1L DTNA DUSP1 DUSP10 DUSP5 DYNLT1 DYRK1A DYRK2 E2F3 E2F5 E2F7 EBF3 EDEM1 EDEM3 EDRF1 EFNB2 EFR3A EHD3 EIF1AX EIF3J EIF4E EIF4E3 EIF4G2 EIF5 EIF5A2 ELAVL2 ELFN2 ELL2 EML1 EML4 EN2 ENAH EOMES EPB41 ERBB4 ERC2 ERG ESR1 ETS1 ETS2 EVI5 EVL EXOC5 EYA4 FAM110B FAM133A FAM133B FAM168A FAM168B FAM177A1 FAM184A FAM222A FAM222B FAM78A FAM91A1 FBLN5 FBXO33 FBXO42 FBXW7 FCHO2 FHIP2A FLRT3 FMN2 FMR1 FNBP1L FNDC3A FNDC3B FNIP1 FOS FOXN2 FOXN3 FOXN4 FOXO1 FOXO3 FOXP1 FOXP2 FRMD6 FRS2 FRY FRYL FUBP1 FUBP3 FXR1 FZD4 FZD7 FZD8 G3BP2 GABRA1 GALNT1 GALNT2 GALNT7 GATA2 GATA3 GATA6 GCC2 GCLC GDAP1L1 GFPT2 GFRA1 GIGYF2 GJA1 GLCCI1 GLCE GLRA2 GLYR1 GMFB GNAI3 GNAL GNB4 GNPDA2 GNS GOLGA1 GOLGA4 GPM6A GPR137C GPR158 GPR85 GRAMD4 GRB10 GRB2 GREM1 GREM2 GRHL1 GRIA3 GRIA4 GRIK3 GSPT1 GSPT2 GTF2B GTF2I GXYLT1 H2AZ1 H3-3A H3-3B HACD3 HAND2 HAPLN1 HCN1 HDAC4 HDLBP HECTD2 HIC2 HIPK1 HIPK2 HIVEP1 HIVEP2 HMGCR HNF1B HNRNPA2B1 HNRNPA3 HNRNPK HNRNPU HOXA10 HOXA13 HOXA3 HOXA5 HOXC11 HOXC8 HS3ST3B1 HSP90B1 HSPD1 HSPE1 HYCC2 IBTK IGF1 IKZF2 IL1RAPL1 INSM1 INSR IPPK IRF2 IRF2BPL IRS1 IRX5 ISL1 ITCH ITGB8 ITM2B ITSN2 JADE2 JAG1 JAKMIP1 JARID2 JMJD1C JOSD1 JPH1 KBTBD8 KCMF1 KCNA1 KCNK10 KCNK2 KCNMA1 KDELR2 KDM4B KDM7A KDR KHDRBS2 KIAA0232 KIF26A KIF2A KIF5B KIT KITLG KLF12 KLF3 KLF4 KLHL3 KLHL31 KMT2A KMT2C KMT2E KMT5B KPNA3 KPNA6 KPNB1 KTN1 LARP4 LARP4B LBH LDLRAD4 LGALSL LIFR LIMK2 LIN28B LONRF1 LPIN1 LRATD1 LRCH2 LRP6 LYST MAB21L1 MAGI2 MAGI3 MAN1A1 MAN1C1 MAN2A1 MAP1B MAP3K1 MAP3K4 MAP4K5 MAPK1 MAPK14 MAPK6 MAPK8IP3 MARCKS MARK1 MATR3 MBTD1 MECOM MED13 MED14 MEF2C MEGF11 MEIS1 MEIS2 MEOX2 MET MEX3A MFSD2A MGAT4A MIA3 MIER1 MIER3 MIPOL1 MLLT10 MMD MMGT1 MN1 MNT MON2 MPP7 MPPED2 MRPS25 MSANTD2 MSTN MTDH MTHFD2 MTSS1 MTURN MXD1 MYEF2 MYH10 MYLIP MYLK MYO16 MYO1B MYT1 NAA15 NAB1 NABP1 NADK NALF1 NALF2 NAMPT NAP1L1 NAP1L2 NAP1L3 NAP1L4 NAP1L5 NAV2 NAV3 NBEA NCALD NCAM1 NCKAP5 NCOA7 NDFIP1 NDFIP2 NDUFS4 NEDD4 NEFH NEO1 NET1 NEUROD6 NEXMIF NF1 NFAT5 NFATC1 NFIB NFYB NHS NIPBL NKTR NLGN4X NLK NNT NOL4 NOL4L NOVA1 NPEPPS NPNT NPTN NR1D2 NR2C2 NR2F2 NR4A2 NR4A3 NR5A2 NRBF2 NREP NRIP1 NRP1 NRP2 NSF NTF3 NUCLEOLIN NUFIP2 NUP153 NUS1 NYAP2 ONECUT2 ORC5 OSBPL10 OSBPL11 OSBPL1A OSER1 OTX2 PACS2 PAFAH1B1 PAIP2 PALM2AKAP2 PAN3 PANK1 PAPPA PAQR7 PARD6B PATZ1 PAX3 PCDH7 PCDHA1 PCDHA10 PCDHA11 PCDHA12 PCDHA13 PCDHA2 PCDHA3 PCDHA4 PCDHA5 PCDHA6 PCDHA7 PCDHA8 PCDHAC1 PCDHAC2 PCGF3 PCMTD1 PCNX1 PCOLCE2 PDCD10 PDCD4 PDCD6IP PDE3A PDE3B PDE7B PDE8B PDGFA PDGFRA PDIA5 PDIK1L PDPK1 PDS5B PDXDC1 PEAK1 PEDS1-UBE2V1 PELI2 PFN2 PGRMC1 PHACTR4 PHF2 PHF21B PHLDA1 PHLDA2 PICALM PIK3R1 PIK3R3 PIP5K1B PISD PITPNA PITPNM2 PKIA PKN2 PLAG1 PLCL2 PLK2 PLK4 PLPP3 PLPPR4 PMEPA1 PNISR PNRC2 POGLUT3 POGZ PPARG PPM1H PPP1CC PPP3CB PPP3R1 PPP4R3B PRDM1 PRDM16 PRKAA2 PRKAR1A PRKCE PRKCH PRKD1 PRKX PRRC2C PTBP1 PTBP2 PTBP3 PTGER3 PTGR3 PTPN1 PTPRA PTPRD PTPRE PTPRG PTPRJ PTPRK PTPRS PTPRT PXN QKI RAB11A RAB11FIP2 RAB14 RAB1A RAB3IP RAB5A RAB5C RALGAPA1 RANBP10 RANBP9 RAP1B RAP2B RAPGEF2 RARB RASA1 RASSF5 RBBP4 RBBP6 RBM24 RBM27 RBM38 RC3H1 RCOR1 RCOR3 REEP1 RELN REPS1 RERE RESF1 REXO1 RFX7 RGS17 RICTOR RIMBP2 RIMS1 RNF111 RNF139 RNF144A RNF38 RNF44 RNGTT RO60 ROBO2 RPGRIP1L RPS6KA5 RPS6KB1 RRBP1 RSBN1 RSBN1L RSPO3 RYBP S1PR1 SAFB2 SAMD10 SAMD12 SAR1A SATB1 SATB2 SCAF11 SCD5 SCML2 SDC2 SEC24A SEC62 SEC63 SELENOT SEMA6A SEMA6D SERBP1 SERTAD2 SESN3 SETD7 SGIP1 SGMS1 SGPP1 SH3GL1 SH3RF1 SHB SLAIN2 SLC10A7 SLC12A2 SLC12A5 SLC25A25 SLC25A36 SLC2A13 SLC35F3 SLC35F4 SLC39A10 SLC39A11 SLC41A1 SLC44A1 SLC4A4 SLC5A3 SLC6A1 SLC6A6 SLC71A1 SLCO5A1 SLITRK5 SMAD5 SMAP1 SMARCA2 SMARCB1 SMG1 SMG7 SMIM14 SMOC2 SMPD3 SMURF2 SNAI1 SNAI2 SNAP25 SNAP91 SNN SNX13 SNX18 SNX2 SNX25 SOCS1 SOCS6 SOS1 SOS2 SOX11 SOX4 SOX5 SOX6 SOX8 SP4 SPATA2 SPOPL SPRY2 SPTBN1 SPTLC3 SPTSSA SRGAP2 SRI SRL SRPK2 SRPRA SRSF1 SRSF10 SRSF2 SRSF8 SS18 SSX2IP ST6GALNAC3 STAC STAG1 STC2 STIM2 STK24 STK35 STK39 STRBP SUGP1 SULF1 SURF4 SUZ12 SYBU SYN2 SYT1 SYT10 SYT14 SZRD1 TAB2 TAB3 TAF4 TAOK1 TAOK3 TARDBP TBC1D12 TBC1D15 TBC1D22B TBP TBR1 TBX3 TCF12 TCF4 TCIM TEAD1 TENT4A TENT5A TET1 TET2 TFAP2A TFAP2B TGFBR1 TGFBR3 THAP12 THBS1 THRB TIMP3 TIPARP TLE3 TLK1 TLK2 TLNRD1 TMCC1 TMEFF1 TMEM200B TMEM243 TMEM248 TMEM64 TMEM9B TMSB4X TMSB4Y TNKS2 TNPO1 TNRC18 TOMM70 TOP1 TOX TOX2 TP53BP2 TPD52L2 TRAK2 TRIB2 TRIM2 TRPS1 TSC1 TSLIG3A TTC7B TWF1 UBASH3B UBE2D1 UBE2E2 UBE2H UBE2K UBE2N UBE2NL UBE2V1 UBE2V2 UBE2W UBE2Z UBR1 UBR5 UGP2 ULK1 UNC13C UNC50 UPF1 UQCC1 USP28 USP33 USP42 UST UTRN VAMP4 VAPB VAV2 VAV3 VCF1 VCPIP1 VEGFA VEGFC VEZF1 VGLL4 VMP1 VPS4B VPS54 WAC WDR1 WDR37 WDR45B WDR48 WEE1 WIPI2 WNK1 WSB1 WTAP WWC2 XPO1 XPO6 XPR1 XYLT1 YES1 YWHAB YWHAG YWHAZ ZBTB10 ZBTB18 ZBTB34 ZBTB40 ZBTB41 ZC2HC1C ZEB1 ZEB2 ZFAND3 ZFAND5 ZFHX3 ZFHX4 ZFP36L1 ZFP36L2 ZFPM2 ZHX1 ZIC3 ZMYM2 ZMYM4 ZMYND11 ZNF148 ZNF217 ZNF385D ZNF516 ZNF532 ZNF608 ZNF618 ZNF652 ZNF800 ZNF827 ZZZ3
